Source: Rummagene, which extracts columns of genes from supplementary tables. Genes are given as human symbols even where the study used another organism, and not in the table's order.

Genes (14): AHR, AKT1, APP, ATF3, CCNB1, JAG1, LIG4, LRRK2, MDM2, MYOG, PSEN1, RAD9A, SLCO1A2, XRCC4
Column: 12920_2023_Article_1441.nxml--Gene
Caption: with a score of 4.615. Cluster 2 had the second highest cluster score (score: **3**)  Hub genes determined using cytoscape plug-in cytoHubba by five algorithmsAKT1PSEN1APPLRRK2SLCO1A2MYOGMDM2LIG4XRCC4CCNB1ATF3JAG1RAD9AAHR

Paper: PMC9881351
